Paper: PMC12660746
Gene lists read by software from the paper's tables and supplementary files (Rummagene). Names were converted to human gene symbols, whatever the organism studied; row order is not kept.

Column: 41514_2025_288_MOESM4_ESM.xlsx-Sheet1-Unnamed_8; 41514_2025_288_MOESM4_ESM.xlsx-Sheet1-Unnamed_9
Genes (45): TPSD1 CTRB2 CPA2 CTRC PRSS53 CPA6 KLK10 PRSS1 CTRB1 ASTL KLK11 ENPEP BAG4 CPB1 KLK3 AZU1 PRSS38 CPA1 ACY1 ELANE KLK15 PRSS12 SCPEP1 CPB2 PRSS2 KLK4 CTRL LNPEP PRSS3 ANPEP BAG3 CPA4 F12 PRTN3 KLK9 TRHDE PRSS36 CPA5 PROC KLK12 ERAP1 ERMP1 TMPRSS7 ERAP2 KLK5
